Source: Rummagene, which extracts columns of genes from supplementary tables. Genes are given as human symbols even where the study used another organism, and not in the table's order.

Genes (8): ASXL1, CAMSAP1, FAT1, HIPK3, MAN1A2, RHOBTB3, RTN4, SMARCA5
Column: srep37982.nxml--Gene
Caption: back-splice mates were 90.0%, 91.3%, and 91.7% for the three replicates, respectively (Fig. 3A). **Table 3**  Top10 most abundant circRNAs in distinct genes in DKs-8 exosomesPCMMRHOBTB3HIPK3FAT1SMARCA5MAN1A2ASXL1MIR4498RTN4CAMSAP1MT-RNR2

Genes (378): ABHD6, ABTB2, ACACB, ACAD10, ACO1, ACTG1, ADIPOR1, AFF4, AGGF1, AKAP7, AMFR, ANKIB1, ANKRD11, ANKRD27, ANP32B, AP1G1, AP2A2, APBB2, APIP, APPBP2, ARF3, ARFGEF1, ARHGAP32, ARHGAP35, ARHGAP5, ARID1A, ARID1B, ARL13B, ASS1, ATP6V0A2, ATP9A, ATRX, ATXN1, ATXN10, ATXN7, ATXN7L3B, AXIN1, AXIN2, B4GALT5, BACE2, BARHL1, BAZ1A, BCKDHB, BCL2L13, BCL9L, BCR, BDP1, BIRC6, BLVRB, BRD1, BRD4, BTAF1, BZW1, C2CD3, CA10, CAMLG, CAMSAP1, CAMTA1, CANX, CASR, CBX7, CCDC134, CCDC138, CCDC40, CCDC66, CCDC91, CCNF, CCSER2, CDC73, CEACAM16, CELSR1, CEP192, CEP43, CERS6, CHD2, CIITA, CLIC5, CNN2, CNTNAP5, CNTROB, COG6, COL5A1, COLGALT1, COPS2, CORO2B, CPLANE1, CREBL2, CSDE1, CSMD1, CTBP1, CTDP1, CTIF, CTXND1, CUBN, CUL5, CWH43, CXCL16, CYP26B1, DAP, DCAF1, DCLK2, DDX59, DENND4C, DHX34, DHX57, DNAJB12, DNTTIP2, DOT1L, DPP3, DUSP6, DYNC1H1, E4F1, ECPAS, EEF2K, EHD4, EHMT1, EIF3A, EIF4ENIF1, EIF4G3, ELOVL1, EMC7, ENO3, EP300, EPB41, ERBIN, ERI3, ERMP1, ESRP1, ESYT2, EXD2, EXOSC1, FAM13B, FAM169A, FAM3A, FAM47E-STBD1, FANCL, FAT1, FBXW4, FCHO2, FGD5, FGF10, FKBP8, FRYL, FSIP1, GADD45GIP1, GLB1, GLUD2, GMCL1, GMFB, GMIP, GOLGA1, GOLGB1, GPR39, GRAMD1C, GRAMD2B, GRB14, GSTO2, GTF2H3, H3C2, HACL2, HDAC9, HECTD4, HFM1, HMGCS1, HOMER1, HSPA4, HSPA9, IARS1, ICMT, IFNGR2, INTS15, INTS6L, JMY, KCNF1, KCNK1, KIF16B, KIF4A, KLC1, KTN1, LARP1, LDLR, LPAR1, LRRC27, LRRN1, LYN, MAN1A2, MAPK9, MARK2, MAST3, MBTPS2, MCM3, MED13L, MEGF6, MEMO1, MEP1B, METTL17, MIB1, MICAL3, MIER1, MIER2, MISP, MKI67, MLH3, MPHOSPH8, MRPL50, MTA3, MTO1, MTPAP, MTR, MUC6, MYB, MYO16, MYO19, MYT1L, NEIL3, NMNAT3, NPAS3, NRP1, NUP133, OSBPL10, OTOGL, OXCT1, PCMT1, PCNX2, PDCD11, PDE8A, PDGFA, PDXK, PGD, PHF10, PHF13, PHF14, PHKA2, PHLDB3, PHTF1, PIKFYVE, PLA2G2C, PLCB3, PLEKHA4, PLEKHH1, PLEKHH2, PLOD1, PLPBP, POM121L12, PPFIA1, PPIL4, PPL, PPM1D, PPP1R11, PPP3CC, PRCC, PRDM2, PRKCE, PRKCQ, PRKDC, PRRC2B, PRRC2C, PTK2, PTP4A2, RAB11A, RAB37, RABGGTB, RAD23B, RAD54L2, RALB, RALBP1, RAMP3, RARS1, RBM23, RBM26, RBM27, RBM39, RGL3, RHOBTB3, RNF10, RNF11, RPH3AL, RPL11, RPLP0, RPN2, RPS5, RPS6KA2, RSRC1, RUFY1, SCAP, SCARA3, SDCCAG8, SDF4, SDHA, SEC11A, SEL1L3, SERGEF, SERPINE2, SLC12A2, SLC15A4, SLC25A1, SLC25A10, SLC41A2, SLC45A4, SLC6A17, SLC9C1, SLTM, SMAD6, SMARCA5, SMARCAL1, SMARCB1, SMARCC1, SMC3, SMOC2, SND1, SNX14, SOAT1, SORCS2, SOS1, SPIDR, SRD5A3, SSBP1, SSR1, SYMPK, TASOR, TBC1D12, TBC1D14, TBCE, TBCEL, TCP1, TENM3, TENM4, TERF2, TFRC, THBS2, TMEM245, TMEM268, TMEM44, TNFRSF21, TOGARAM1, TRAPPC8, TRIP11, TRPM7, TTC12, TUBA1C, TULP4, TXLNA, TYRP1, UBA2, UBAP2, UBE4B, UBXN2B, UBXN4, UBXN7, UGP2, USP30, USP4, USP45, USP54, UTY, VAMP4, VCL, VRK1, VSIG10, VWA8, WWC1, XKR4, XXYLT1, ZC3H12C, ZC3H7B, ZFAND4, ZFYVE1, ZKSCAN1, ZKSCAN4, ZMYND8, ZNF143, ZNF169, ZNF195, ZNF207, ZNF236, ZNF608, ZNF638, ZNF804A
Column: srep37982-s2.xls-DKO1_exo_1_txt-gene
Caption: Supplementary Table S3

Genes (1525): AAK1, AARS1, AASS, ABCB6, ABCC1, ABCC4, ABCD3, ABCE1, ABCF1, ABHD17B, ABHD18, ACACA, ACBD6, ACLY, ACOT11, ACOT9, ACOXL, ACSF3, ACSL3, ACTB, ACTG1, ACTR10, ACTR1A, ACTR8, ACYP2, ADAMTSL5, ADARB1, ADARB2, ADCY2, ADGRA3, ADGRG6, ADIPOR1, AFAP1, AFG2A, AFG3L2, AGAP1, AGO2, AGPS, AGR2, AGRN, AGTPBP1, AHCYL2, AKAP11, AKAP7, AKAP8, AKIRIN1, AKIRIN2, AKR1A1, AKR7A2, ALDH2, ALDH7A1, ALG8, ALMS1, AMFR, ANKIB1, ANKMY1, ANKRD11, ANKRD13C, ANKRD26, ANKRD30BL, ANP32B, ANP32E, ANXA2, ANXA3, ANXA4, AP1B1, AP1S2, AP3B1, AP3M1, APBB2, APEH, APLF, APOBEC2, APOL1, APPBP2, AQR, ARF3, ARG2, ARHGAP10, ARHGAP12, ARHGAP32, ARHGAP35, ARHGAP5, ARHGEF12, ARIH1, ARIH2, ARL13B, ARL4C, ARL6IP1, ARMH3, ARPC2, ASAP1, ASAP2, ASB13, ASCC3, ASH1L, ASPH, ASPM, ASS1, ASXL1, ASXL2, ATAD2, ATAD2B, ATF2, ATF7IP, ATF7IP2, ATG16L1, ATG7, ATL2, ATM, ATP11A, ATP13A1, ATP1B1, ATP2A2, ATP5F1C, ATP5PF, ATP6V0A1, ATP8A1, ATP9A, ATP9B, ATRX, ATXN10, ATXN2, ATXN3, ATXN7, ATXN7L1, AURKA, AVL9, AXIN1, AZIN1, B3GALNT2, B3GLCT, B4GALT6, BACH1, BAIAP2, BARD1, BAZ1A, BAZ1B, BAZ2B, BBS9, BCKDHB, BCLAF1, BDP1, BECN1, BICD1, BIRC2, BIRC6, BKGD, BLOC1S3, BLOC1S6, BLTP3A, BMAL2, BMF, BMP8A, BMPR1B, BMPR2, BOD1L1, BPTF, BRAP, BRD1, BRF2, BRIP1, BRWD1, BRWD3, BTAF1, BTBD10, BTBD9, BUB1, BUD23, BZW2, C12orf75, C14orf180, C1QL1, C1orf116, C2CD3, C2CD5, C2orf42, C4orf33, C6orf62, CACNA1C, CAMLG, CAMSAP1, CAMTA1, CANX, CAPN7, CAPZA1, CAPZB, CARM1, CARMIL1, CARNMT1, CASKIN1, CATSPERG, CBFB, CBL, CCAR1, CCDC126, CCDC134, CCDC18, CCDC40, CCDC47, CCDC66, CCDC7, CCDC88C, CCDC9, CCDC91, CCL26, CCNB1, CCNI, CCNT2, CCSER2, CCT2, CCT4, CD2AP, CD9, CDC14A, CDC37, CDC42BPB, CDC42BPG, CDC5L, CDC73, CDCA2, CDCA7, CDH1, CDK13, CDK19, CDK5RAP2, CDKL4, CDR2, CELF1, CELSR1, CENPA, CEP104, CEP128, CEP192, CEP20, CEP290, CEP350, CEP43, CEP57, CEP70, CEP72, CEP85, CEP95, CFAP44, CFAP52, CFAP70, CFDP1, CH25H, CHAF1B, CHD1, CHD2, CHD6, CHD7, CHD9, CHKA, CHSY1, CHUK, CIAO3, CIT, CKAP4, CKAP5, CLASP1, CLASP2, CLDN12, CLEC2D, CLEC3B, CLIP2, CLN8, CLNS1A, CLPX, CLSPN, CMC1, CNKSR3, CNOT1, CNOT12, CNPY3, CNTRL, COG2, COG3, COG7, COL4A3, COL6A3, COMMD1, COP1, COPG1, COQ10B, COQ9, COX18, COX19, COX5A, CPNE3, CPSF6, CPXCR1, CRB1, CREBBP, CRIM1, CRKL, CSE1L, CSNK1G3, CT83, CTBP1, CTCF, CTDP1, CTIF, CTNNA1, CTPS1, CUL1, CUL2, CUL5, CWF19L1, CWF19L2, CWH43, CYLD, CYRIB, DAGLB, DARS1, DBF4, DBP, DCAF1, DCAF13, DCAF7, DCAF8L1, DCP2, DCTD, DCUN1D4, DCUN1D5, DDB1, DDI2, DDIT4, DDX3X, DDX46, DDX59, DEK, DENND4C, DERL1, DGKE, DHDDS, DHODH, DHTKD1, DHX15, DHX34, DHX8, DIAPH1, DIAPH3, DIPK2A, DISP1, DLAT, DLG5, DLGAP5, DNAI4, DNAJB14, DNAJC1, DNAJC2, DNAJC3, DNAJC5, DNAJC5B, DNAJC8, DNASE2, DNHD1, DNM2, DOCK1, DOCK5, DOCK8, DOP1B, DOT1L, DPY19L4, DRC1, DSTN, DTL, DYM, DYNC1H1, DYNC1I2, DYNC1LI1, DYNC2I1, DYRK1A, DZIP3, EAF2, ECD, ECPAS, ECSIT, EDC3, EDEM2, EED, EEF1A2, EEF1AKMT1, EEF2K, EFR3A, EGLN3, EGR1, EI24, EIF2AK1, EIF2D, EIF2S2, EIF2S3, EIF3A, EIF3B, EIF3J, EIF3M, EIF4B, EIF4G3, EIF5B, ELK4, ELL2, ELP3, EP300, EPB41L2, EPB41L5, EPCAM, EPHA2, EPHB4, EPN3, ERBIN, ERC1, ERCC6L2, ERCC8, EREG, ERI3, ERMARD, ERMP1, ESCO1, ESF1, ESRP1, ESYT2, ETFA, ETFDH, ETNK1, EVPL, EXOC2, EXOC6B, EXOSC9, FAM120A, FAM120B, FAM13B, FAM168B, FAM169A, FAM171B, FAM193A, FAM199X, FAM53A, FANCB, FANCL, FARP2, FARSA, FAT1, FBXL18, FBXL5, FBXO11, FBXO33, FBXO7, FBXW4, FBXW7, FCHO2, FCSK, FEM1C, FGD4, FIG4, FIP1L1, FKBP3, FKBP8, FLNA, FLVCR1, FMN1, FNBP4, FNTA, FOCAD, FOSL1, FOXJ2, FOXK2, FOXRED1, FRAS1, FSD1L, FTO, FUNDC1, G3BP1, G3BP2, G6PC2, GADD45A, GADD45GIP1, GAL, GALM, GALNT6, GAN, GANAB, GATB, GCLM, GDI2, GEMIN8, GFM2, GFPT1, GINS1, GLB1, GLG1, GLIS2, GLIS3, GLYR1, GMIP, GMPS, GNAS, GNB1, GNL3L, GOLGA1, GOLGA4, GOLM2, GOLPH3, GOT1, GOT2, GPBP1L1, GPI, GPRC5A, GPSM2, GRHL2, GRHPR, GSAP, GSK3B, GSN, GSPT1, GSR, GTF2E1, GTPBP4, HABP4, HACL2, HADHB, HAPSTR1, HBS1L, HDAC5, HDGFL3, HEATR3, HECTD1, HERC1, HERC2, HERC4, HEXB, HGSNAT, HIBADH, HINFP, HIPK2, HIPK3, HIVEP3, HMG20A, HMGB1, HMGCS1, HNRNPC, HNRNPLL, HNRNPUL1, HOMER1, HOOK3, HOXA13, HP1BP3, HPD, HPRT1, HPS5, HPSE2, HSDL2, HSP90AA1, HSPA4, HSPA8, HSPA9, HSPH1, HTR3B, HTT, HUWE1, IARS1, IBTK, ICE2, ICMT, ID3, IDE, IFNAR1, IFNGR1, IFNLR1, IFT140, IFT38, IFT46, IFT88, IGF2BP3, IGF2R, IL33, ILF2, ILKAP, IMMP1L, IMMT, IMPA1, INO80, INO80D, INSC, INSIG1, INTS2, INTS4, INTS6, IPO5, IPO7, IPO9, IQGAP1, IRS1, IRX1, ISOC1, ITCH, ITFG2, ITGB5, ITM2B, ITPKC, ITPR2, ITPRID2, KANSL1, KANSL1L, KAT8, KCNT2, KDELR1, KDM1A, KDM1B, KDM3B, KDM4B, KDM4C, KIAA1671, KICS2, KIF16B, KIF1B, KIF20B, KIF23, KIF26A, KIF3B, KIF4A, KIF6, KIFC1, KLC1, KLF8, KLHDC10, KLHL22, KLHL8, KMT2C, KMT2E, KNL1, KPNA6, KRABD5, KRR1, KRT18, L2HGDH, LAMA3, LAMA5, LAMB1, LARGE1, LARP1, LARP4B, LCOR, LDHB, LDLR, LDLRAD3, LETMD1, LHFPL2, LHFPL3, LHPP, LHX8, LIPH, LLGL2, LMBR1, LMBR1L, LMO7, LPAR1, LPCAT1, LPGAT1, LRBA, LRCH3, LRIF1, LRP11, LRP5, LRP6, LRPPRC, LRRC27, LRRC47, LRRC58, LRRN1, LSR, LTAP1, LUC7L3, LYAR, LYPLAL1, LZIC, MAD1L1, MAGI1, MAGI3, MAML2, MAN1A1, MAN1A2, MAN2A1, MANBA, MAP2K1, MAP2K4, MAP3K1, MAP3K4, MAP3K9, MAP4, MAP4K3, MAPK9, MAPKAP1, MARK2, MARK3, MARK4, MBD5, MCM10, MCM4, MCM8, MCM9, MCUB, MDN1, ME1, MED13, MED13L, MED16, MED4, MED6, MELK, MEMO1, MERTK, MESD, MET, METTL13, METTL16, METTL21A, METTL3, METTL5, METTL6, METTL8, MFN1, MFN2, MFSD8, MGA, MGAT5, MGME1, MGST3, MIA2, MIB1, MID2, MIER1, MIER2, MIGA1, MIMS1, MINDY2, MINDY3, MITD1, MKRN1, MLH3, MLLT1, MLLT3, MMP15, MND1, MOB1A, MOCOS, MORC3, MORF4L2, MPHOSPH8, MPND, MPZL1, MRE11, MRFAP1, MROH1, MRPL2, MRPL30, MRPL42, MRPS28, MRPS35, MRRF, MSH3, MSL1, MSX1, MTCL1, MTDH, MTERF4, MTHFD1L, MTMR14, MTMR3, MTO1, MTR, MTRF1, MUC4, MUC6, MYCBP2, MYO10, MYO1B, MYO5C, MYO9A, MYO9B, MYOF, N4BP1, NAA15, NAA30, NAA35, NAB1, NACA, NACAD, NADK2, NALF1, NAP1L4, NAPB, NAPG, NARS1, NASP, NAV3, NBEA, NBEAL1, NCAPD2, NCAPG, NCAPG2, NCBP3, NCOA1, NCOA3, NDFIP2, NDRG3, NDUFA10, NDUFAF5, NEDD1, NEIL3, NEK4, NEK7, NEK9, NEMF, NEMP2, NETO2, NF2, NFATC3, NFKB1, NHS, NIPAL2, NIPBL, NKAIN2, NLK, NLN, NLRC5, NMD3, NMT1, NOC2L, NOC3L, NOLC1, NOM1, NOP14, NOTCH1, NOX1, NPAT, NPEPPS, NPHP4, NPLOC4, NPM1, NPR2, NPRL3, NR2F2, NRF1, NRGN, NRXN1, NSD3, NSUN2, NT5C2, NT5DC1, NT5DC3, NUCB2, NUDC, NUFIP2, NUP133, NUP153, NUP155, NUP205, NUP214, NUP42, NUP50, NUP54, OAZ1, OBI1, ODAD1, OGFOD1, OPA1, OPHN1, OPTN, OR52A1, ORC2, OSBPL10, OSBPL1A, OSBPL2, OTUD3, OXSR1, PABPC1, PAG1, PAIP2, PAK1, PAK2, PAK4, PALB2, PALD1, PAN3, PAPSS1, PARD3, PARD3B, PARG, PARM1, PARP12, PARP14, PARP4, PARPBP, PATJ, PATL1, PBRM1, PCCA, PCED1B, PCM1, PCMTD1, PCNP, PCNT, PCNX1, PCNX2, PCNX4, PCSK6, PDCD11, PDCD6IP, PDCD7, PDE8A, PDGFA, PDIA3, PDIA5, PDLIM5, PDS5A, PEAK1, PER2, PEX14, PEX3, PEX6, PFKL, PFKP, PGD, PGM2, PGM3, PHAX, PHC3, PHF14, PHGDH, PHIP, PHKB, PHLDA1, PHRF1, PHYKPL, PIK3C2A, PIK3C3, PIK3CB, PITPNA, PKHD1, PKM, PKN3, PLCB3, PLCE1, PLD1, PLEKHM2, PLEKHM3, PLOD2, PLPBP, PLXNB2, PMS1, PNN, PNPT1, POFUT3, POLA1, POLD1, POLQ, POLR2A, PPA1, PPA2, PPARG, PPFIA1, PPIA, PPP1R12A, PPP1R13B, PPP1R15A, PPP1R21, PPP1R9A, PPP2R5D, PPP2R5E, PPP3CA, PPP3CC, PPP4R1, PPP4R3B, PPP6R3, PRDX6, PRELID2, PRIM2, PRIMPOL, PRKCA, PRKCE, PRKD2, PRKD3, PRMT5, PRPF40A, PRPF6, PRPSAP2, PRR12, PRR14L, PRRC1, PRRC2B, PRRC2C, PRRG1, PSD3, PSEN1, PSMA4, PSMB4, PSMD14, PSMD9, PSME3, PSME4, PTDSS1, PTEN, PTGES3, PTK2, PTP4A2, PTPN13, PTPN14, PTPRG, PTPRN2, PTTG1IP, PUM1, PUM2, PUM3, PUS7, PWWP2B, PXN, QSOX2, QTGAL, R3HDM4, RAB10, RAB11FIP1, RAB11FIP4, RAB1B, RAB20, RAB27B, RAB37, RAB3GAP1, RAB3IP, RAB7A, RABEP1, RABGAP1L, RACGAP1, RAD18, RAD23B, RAD51, RAD54L2, RALBP1, RALY, RANBP9, RANGAP1, RAP1B, RAPGEF1, RARS1, RASA1, RASAL2, RASGEF1B, RASIP1, RASSF3, RBM23, RBM27, RBM28, RBM33, RBM39, RBM41, RBM5, RBM6, RBMS1, RC3H1, RCOR1, RDH11, RER1, RERE, REV1, RFC2, RFC5, RFWD3, RGL3, RGS10, RGS17, RHBDD1, RHOBTB3, RHOT1, RICTOR, RIMBP3, RINT1, RIPK1, RIPK2, RMC1, RMDN3, RNF10, RNF112, RNF13, RNF138, RNF149, RNF19B, RNF24, RNF38, RNF4, RNGTT, ROCK1, ROCK2, RPAP2, RPL22L1, RPL37A, RPLP1, RPN2, RPRD1A, RPRD1B, RPS23, RPS5, RPS6KA2, RPS6KC1, RSBN1L, RSF1, RSRC1, RSU1, RTF1, RTN4, RYK, SAE1, SAFB2, SAMD3, SAMD4A, SAV1, SBDS, SBNO1, SCAF8, SCAP, SCFD1, SCLT1, SCMH1, SCYL2, SDAD1, SDCCAG8, SDF4, SDHA, SDHAF2, SEC11A, SEC23A, SEC24A, SEC24B, SEC24C, SEC24D, SEC62, SEC63, SEH1L, SEL1L3, SEMA3C, SENP2, SENP6, SERAC1, SERINC3, SERP2, SERPINE2, SETD2, SEZ6L, SF3B3, SFT2D2, SGO2, SH2D3A, SH3GLB1, SH3RF1, SH3RF3, SHANK2, SHKBP1, SHMT1, SHROOM3, SIMC1, SIRAL2, SKA3, SKP1, SLAIN2, SLC12A2, SLC12A7, SLC15A4, SLC16A5, SLC16A7, SLC19A1, SLC1A1, SLC25A16, SLC25A32, SLC26A2, SLC35F6, SLC37A3, SLC38A2, SLC38A7, SLC44A1, SLC45A4, SLC60A2, SLC6A14, SLC6A6, SLC71A1, SLC9A7, SLC9C1, SLCO1B1, SLF1, SLMAP, SMAD2, SMAP1, SMARCA5, SMARCB1, SMARCC1, SMC1A, SMC3, SMC5, SMG1, SMOC2, SMU1, SMYD3, SND1, SNRK, SNX11, SNX13, SNX14, SNX24, SNX25, SNX27, SNX5, SNX6, SNX9, SOAT1, SORCS2, SOX13, SOX8, SP140L, SPAG9, SPC24, SPEN, SPG11, SPICE1, SPIDR, SPIN4, SPPL3, SPRED2, SPRY3, SPTAN1, SPTBN1, SRBD1, SRCAP, SRP68, SRP72, SRSF11, SRSF4, SSR2, ST3GAL3, STAG1, STAMBPL1, STAU1, STIL, STK39, STK4, STK40, STRAP, STRN3, STT3B, SUCLA2, SUCO, SUGP1, SUN1, SUPV3L1, SUV39H2, SWT1, TACC1, TAF2, TANC1, TANGO6, TAOK1, TASOR, TASOR2, TASP1, TAX1BP1, TBC1D1, TBC1D12, TBC1D14, TBC1D30, TBC1D31, TBC1D32, TBC1D4, TBC1D8, TBCD, TBCEL, TBL1XR1, TBPL1, TBX3, TCF7L2, TCTN2, TDRD3, TEAD1, TEC, TENM3, TENT4A, TEP1, TERF2, TERF2IP, TESK1, TESK2, TEX2, TFDP2, TGFBR2, THADA, THAP4, THBS2, THEM4, THUMPD2, TICRR, TIMELESS, TJP1, TKT, TLK2, TM7SF3, TM9SF2, TM9SF3, TMC5, TMED2, TMEM109, TMEM135, TMEM165, TMEM181, TMEM245, TMEM248, TMEM38B, TMEM63B, TMEM68, TMEM87B, TMOD3, TMSB10, TMTC2, TMTC4, TMX3, TNFRSF10B, TNFRSF21, TNIK, TNKS, TNKS2, TNPO3, TNS4, TOB2, TOLLIP, TOM1L2, TOP1, TOP2A, TOP3A, TOP6BL, TOPBP1, TOR1B, TP53BP2, TPP2, TPTE, TRA2B, TRAF3, TRAIP, TRAK2, TRAPPC10, TRAPPC3L, TRAPPC6B, TRIM25, TRIM33, TRIM35, TRIM67, TRIT1, TRMT11, TRMT2B, TRPM7, TRPV3, TRRAP, TSEN15, TSLIG1, TSN, TSPAN15, TSPAN18, TSPAN5, TTC13, TTC17, TTC34, TTF1, TTL, TTLL5, TUBGCP4, TULP4, TUT4, TUT7, TXLNA, TXLNG, TXNDC16, TXNRD3, TYW5, U2AF2, UBAP2, UBE2C, UBE2E1, UBE2E3, UBE2G1, UBE2K, UBE2V2, UBE3A, UBE3C, UBL3, UBN1, UBQLN1, UBR4, UBR5, UBR7, UBTD1, UBXN4, UBXN7, UCK2, UGGT1, UGGT2, UGP2, UMAD1, UMPS, UNC13B, UQCC1, UQCRB, URI1, USO1, USP10, USP13, USP22, USP25, USP3, USP33, USP34, USP4, USP48, USP8, USP9X, USP9Y, USPL1, UTP18, UTP3, UTRN, UXS1, VAMP3, VAPA, VAPB, VASP, VCP, VDR, VEZT, VKORC1, VLDLR, VMP1, VOPP1, VPS13B, VPS13C, VPS13D, VPS35, VPS54, VRK1, WARS1, WDPCP, WDR27, WDR41, WDR43, WDR59, WDR76, WSB1, XPNPEP3, XPO1, XPO4, XPO5, XPO6, XRCC5, XRN1, XRN2, XXYLT1, YAP1, YEATS2, YRDC, ZBTB11, ZBTB40, ZBTB41, ZBTB44, ZBTB46, ZBTB8A, ZC3H18, ZC3H6, ZC3H7A, ZCCHC2, ZDHHC17, ZDHHC20, ZFAND6, ZFC3H1, ZFHX3, ZFP2, ZFP57, ZFY, ZFYVE26, ZFYVE9, ZGRF1, ZKSCAN1, ZMYM1, ZMYM5, ZMYND8, ZNF100, ZNF148, ZNF169, ZNF202, ZNF215, ZNF236, ZNF263, ZNF277, ZNF292, ZNF33B, ZNF384, ZNF394, ZNF410, ZNF480, ZNF484, ZNF510, ZNF562, ZNF598, ZNF608, ZNF609, ZNF621, ZNF638, ZNF652, ZNF680, ZNF684, ZNF707, ZNF710, ZNF716, ZNF766, ZNF8, ZNF800, ZNF91, ZNRF3, ZPLD1, ZRANB1, ZWILCH, ZZEF1, ZZZ3
Column: srep37982-s2.xls-DKO1_exo_2_txt-gene
Caption: Supplementary Table S3

Genes (1505): AACS, AASDHPPT, AATF, ABCC1, ABCC4, ABCD3, ABCD4, ABCF1, ABHD17B, ABHD18, ABHD6, ABRAXAS1, ACACA, ACAP2, ACAT1, ACAT2, ACBD6, ACOXL, ACTR10, ACTR2, ACYP2, ADAMTS6, ADCK1, ADGRA3, ADGRV1, ADH5, ADPGK, AFAP1, AFMID, AFTPH, AGK, AGL, AGO2, AGTPBP1, AHR, AIFM2, AKAP13, AKAP7, AKAP8, AKR1A1, ALAS1, ALCAM, ALDH18A1, ALKBH5, ANKAR, ANKIB1, ANKRD11, ANKRD30BL, ANKS1A, ANLN, ANO10, ANP32E, ANXA7, AP1G1, AP1M2, AP2B1, AP3B1, AP4M1, APAF1, APBB2, API5, APLF, APLP2, APPL2, AQR, ARAP1, ARCN1, AREL1, ARF3, ARF6, ARFGAP2, ARFGEF2, ARFIP1, ARHGAP10, ARHGAP12, ARHGAP17, ARHGAP18, ARHGAP26, ARHGAP32, ARHGAP35, ARHGAP39, ARHGAP42, ARHGAP5, ARHGEF12, ARHGEF33, ARIH1, ARIH2, ARL1, ARL13B, ARL5A, ARL6IP1, ARMH3, ARNT2, ARPC2, ASAP1, ASB13, ASCC3, ASH1L, ASPH, ASXL1, ASXL2, ATAD2, ATAD2B, ATF7IP, ATG12, ATG5, ATG7, ATM, ATP11B, ATP13A3, ATP1B3, ATP23, ATP2B1, ATP5F1C, ATP6V0A1, ATP6V0A2, ATP6V1A, ATP8B1, ATP9B, ATPAF2, ATRX, ATXN1, ATXN10, ATXN2, ATXN3, ATXN7, AURKA, AXIN1, BABAM1, BACH1, BANP, BARD1, BAZ1A, BAZ1B, BBS9, BBX, BCAT2, BCL11B, BCL2L13, BDP1, BECN1, BEND3, BET1L, BHLHA9, BIRC2, BIRC6, BLOC1S3, BMAL2, BMPR1B, BMPR2, BRAF, BRAP, BRIP1, BRWD1, BTAF1, BTBD1, BTBD10, BTBD7, BUD13, BUD23, BZW2, C2orf42, C2orf76, C5orf22, C6orf136, C9orf152, C9orf72, CABYR, CADPS, CAMLG, CAMSAP1, CAMSAP2, CANX, CARF, CARMIL1, CARNMT1, CASK, CASP2, CASP8AP2, CBFB, CBLC, CBX8, CC2D1A, CCAR1, CCDC125, CCDC126, CCDC134, CCDC138, CCDC146, CCDC57, CCDC6, CCDC66, CCDC7, CCDC9, CCDC91, CCNB1, CCNE2, CCNI, CCNT2, CCSER2, CCT2, CCT4, CD2AP, CD44, CDC14A, CDC27, CDC42BPA, CDC42BPB, CDC73, CDH4, CDK12, CDK17, CDK18, CDK19, CDK5RAP2, CDK7, CDK8, CDKAL1, CDKL4, CDNF, CDR2, CDYL2, CEBPZ, CELF1, CEMIP, CEMIP2, CENPF, CEP128, CEP192, CEP350, CEP43, CEP55, CEP70, CEP72, CEP78, CEP83, CEP85, CERS6, CFAP92, CHCHD3, CHD2, CHD6, CHD7, CHMP4A, CHP1, CHPT1, CHRM3, CHSY1, CIAO3, CIBAR1, CKAP5, CLASP1, CLASP2, CLIP1, CLIP2, CLNS1A, CLSPN, CLTCL1, CMC1, CMTM4, CMTM7, CMYA5, CNNM2, CNOT6, CNTLN, CNTRL, CNTROB, COL4A3, COP1, COQ8A, COX5A, CPO, CPSF3, CPSF6, CRACD, CREB3L2, CREBBP, CREBL2, CRIM1, CRIPT, CRK, CRKL, CRPPA, CSE1L, CSNK1G3, CSTF3, CTBP1, CTCF, CTDP1, CTDSPL2, CTNNA1, CTTN, CUL2, CUL5, CWC22, CWF19L2, CYB5R1, CYFIP1, CYP2C18, CYTIP, DARS1, DBP, DCAF1, DCAF12, DCAF6, DCLK2, DCTD, DCUN1D4, DDB1, DDI2, DDX3Y, DDX50, DDX55, DDX60, DEK, DENND1A, DENND1B, DENND4C, DENND5A, DEPDC1, DERA, DGKD, DGKE, DGUOK, DHDDS, DHX32, DHX33, DHX34, DHX35, DHX57, DIMT1, DIP2C, DIPK2A, DLG5, DMAC1, DMAP1, DNAH14, DNAI4, DNAJA1, DNAJA2, DNAJB12, DNAJC1, DNAJC11, DNM2, DNPH1, DOCK1, DOCK3, DOCK8, DOP1B, DRC1, DTL, DTWD2, DUS2, DUSP16, DYM, DYNC1H1, DYNC1LI1, DYNC1LI2, ECD, ECPAS, ECT2, EDC3, EEA1, EEF1AKMT1, EEF2, EEF2K, EEFSEC, EIF2A, EIF2AK2, EIF2AK4, EIF2S3, EIF3B, EIF3M, EIF4A3, EIF4B, EIF4G2, EIF4G3, EIF5B, ELAC2, ELF2, ELK4, ELP3, EMC10, EMC2, EML4, ENC1, ENOPH1, ENTPD4, EP300, EPB41, EPB41L2, EPB41L4B, EPB41L5, EPCAM, EPDR1, EPHB4, ERAP2, ERBB3, ERBIN, ERC1, ERCC6, ERCC6L2, ERICH1, ETFA, ETNK1, EVI5, EWSR1, EXOC6B, EXOSC1, EXTL3, EZH1, EZH2, F8A1, FAF1, FAM120A, FAM13B, FAM169A, FAM171A1, FAM53B, FAM78B, FANCB, FANCI, FANCL, FARP2, FARSA, FASTKD1, FASTKD2, FAT1, FBF1, FBXL17, FBXO7, FBXO9, FBXW10B, FBXW4, FBXW7, FBXW8, FCHO1, FCHO2, FCHSD1, FCHSD2, FCSK, FER, FERMT1, FGD4, FGD6, FIP1L1, FKBP3, FKBP5, FKBP8, FKTN, FLNB, FMNL3, FN3K, FNTA, FOCAD, FOXA1, FOXK1, FOXK2, FOXN2, FRAS1, FRYL, FTO, FUNDC1, FUT8, FXR1, FXYD4, G3BP2, GADD45GIP1, GANAB, GAPVD1, GCC2, GCLM, GDI2, GFM2, GFPT1, GGCX, GGNBP2, GINM1, GLB1, GLCCI1, GLG1, GLIS2, GLIS3, GLMN, GLRX3, GMCL1, GMFB, GMIP, GMNN, GMPS, GNL2, GOLGA1, GOLGA3, GOLGB1, GOLM2, GOLPH3, GPATCH2, GPBP1L1, GPD1L, GPD2, GPHN, GPR137B, GPR180, GPRC5A, GRHL2, GRHPR, GRIN2B, GRK3, GRK5, GSDME, GSK3B, GTF3C1, GTPBP1, GUSB, GYG1, H1-7, HABP4, HAGH, HBS1L, HDAC3, HDGFL3, HEATR1, HEATR5A, HEATR5B, HELQ, HERC1, HERC2, HIBADH, HIF1A, HIGD1C, HINFP, HINT1, HIPK2, HIPK3, HIRA, HIVEP1, HIVEP3, HJURP, HMG20A, HMGCS1, HNRNPC, HNRNPLL, HNRNPUL1, HOMER1, HPS5, HROB, HSDL2, HSF2BP, HSP90AA1, HSPA14, HSPA4, HSPA9, HTT, HUWE1, IBTK, ICE1, ICMT, IFI30, IFNAR1, IFNAR2, IFT38, IGF1R, IGF2R, IL17RB, IL27RA, IL6ST, IL7, ILF2, ILF3, ILKAP, ILRUN, IMPA1, ING5, INPP4B, INSC, INTS6L, INTS7, IPO7, IPO8, IQGAP1, IREB2, IRF2, IRF3, ITGA9, ITGB5, ITPKC, ITPR2, KANSL1, KANSL1L, KANSL2, KAT6A, KATNAL2, KBTBD2, KCTD3, KDM4B, KDM5A, KDM6A, KDM7A, KDM8, KDSR, KIAA0319L, KIAA0586, KIAA1217, KIAA1586, KIAA1958, KIF11, KIF15, KIF23, KIF3B, KIF5B, KIFAP3, KITLG, KLC1, KLF12, KLHL12, KLHL20, KLHL8, KLRG1, KMT2C, KMT2E, KNTC1, KPNA1, KPNA3, KRABD5, LALBA, LAMA2, LARGE1, LARP4B, LATS2, LDLR, LDLRAD3, LEKR1, LETMD1, LHFPL2, LHPP, LIG3, LIMCH1, LINS1, LLGL2, LLPH, LMAN2, LMBR1, LMBR1L, LMNB2, LMO3, LMO7, LNX2, LPAR1, LPCAT1, LPIN1, LPP, LRBA, LRIG2, LRMDA, LRP1B, LRP6, LRPPRC, LRRC1, LRRC58, LRRK1, LRRN1, LSM14A, LSM14B, LSM4, LYPLAL1, LZIC, M6PR, MACF1, MAD1L1, MAGI2, MAL2, MAML1, MAN1A2, MAN2A1, MAP2K1, MAP2K4, MAP3K9, MAPK14, MAPK9, MAPKAP1, MARK3, MARK4, MAST3, MBOAT2, MCCC2, MCM10, MCM3, MCM3AP, MCM4, MCM6, MDM2, MDN1, ME1, ME2, MED13L, MED16, MED4, MEMO1, MESD, METAP1, METTL25, METTL8, MFN2, MFSD8, MGA, MGAT5, MGME1, MIA2, MIB1, MID2, MIER2, MIMS1, MINDY3, MIPEP, MIS18BP1, MITD1, MKNK1, MLH1, MLLT1, MNAT1, MND1, MORC3, MPHOSPH10, MPHOSPH8, MPP3, MRPL2, MRPL21, MRPL47, MRPS28, MRPS35, MRPS6, MRRF, MSH2, MSH3, MSH4, MTA3, MTAP, MTCL1, MTDH, MTG1, MTHFD1L, MTHFD2L, MTMR3, MTMR7, MTO1, MTR, MTRES1, MTRF1, MTUS1, MVD, MYCBP2, MYO10, MYO18A, MYO19, MYO1D, MYO5B, MYO5C, MYOF, N4BP1, N4BP2L1, NAA15, NAA25, NAALADL2, NAB1, NAP1L1, NARS2, NASP, NAT10, NBAS, NCAPD3, NCAPG, NCAPG2, NCAPH, NCBP3, NCEH1, NCOA1, NCOA2, NCOA6, NCOR2, NDEL1, NDUFA10, NDUFB2, NEBL, NECAP2, NECTIN3, NEIL3, NEK1, NEK4, NEK9, NEO1, NETO1, NFATC3, NFIB, NFYB, NIPBL, NKD2, NLGN1, NLK, NLN, NMD3, NME1-NME2, NMRAL1, NMT1, NOC3L, NOL10, NOLC1, NOP14, NOP58, NOS2, NPAS2, NPC1, NPEPPS, NPHP4, NPLOC4, NR2C2, NR6A1, NRF1, NSUN2, NSUN6, NTN1, NUAK2, NUBPL, NUDC, NUFIP2, NUP107, NUP205, NUP54, NUP98, NUSAP1, NYAP2, OGA, OGDH, OGG1, OMA1, OSBPL10, OSBPL1A, OSBPL2, OXCT1, OXNAD1, OXR1, OXSR1, P4HB, PACS1, PAIP2, PAK2, PALB2, PALS1, PAPOLG, PAPSS1, PARD3, PARD3B, PARK7, PATJ, PAWR, PCCA, PCCB, PCED1B, PCGF6, PCM1, PCMTD1, PCNP, PCNT, PCNX1, PCNX2, PCSK6, PDCD11, PDCD4, PDCD7, PDE8A, PDGFRL, PDHX, PDIA3, PDIA4, PDIA5, PDPR, PDS5A, PDS5B, PEAK1, PELI1, PET117, PEX13, PEX6, PEX7, PFKP, PFN2, PGAP1, PGD, PGM1, PHACTR4, PHAX, PHC3, PHF14, PHF20, PHF7, PHIP, PHKB, PHLDA1, PHLPP1, PI4K2B, PIF1, PIGN, PIK3C2A, PIK3C3, PIK3CB, PITPNA, PITRM1, PJA2, PKD2, PKN2, PLCE1, PLCH1, PLCXD2, PLEKHA7, PLEKHB2, PLEKHG3, PLEKHM3, PLIN2, PLIN3, PLOD2, PLPBP, PMS1, PMS2, PNN, PNPT1, POFUT3, POLB, POLDIP3, POLI, POLQ, POLR1B, POLR2A, POLR2E, POLR3A, POLR3E, POMT1, POP1, PPA2, PPARG, PPFIA1, PPIL4, PPM1D, PPP1CB, PPP1R13B, PPP1R21, PPP2CA, PPP3CC, PPP4R1, PPP4R3A, PPP5C, PPP6R2, PPP6R3, PRAG1, PRDM2, PRDM9, PRELID2, PREP, PRKD3, PRMT5, PRPSAP1, PRR14L, PRRC2B, PRRG1, PRUNE1, PSMA7, PSMC3, PSMD2, PTBP2, PTDSS1, PTEN, PTGES3, PTGR1, PTK2, PTP4A1, PTP4A2, PTPMT1, PTPN9, PTPRD, PTTG1IP, PUM1, PUM2, PUM3, PUS7, QPCTL, R3HDM2, RAB11FIP1, RAB37, RAB3IP, RAB7A, RABEP1, RABGAP1, RACGAP1, RAD18, RAD23B, RAD51B, RAD52, RAD54L2, RALBP1, RALGAPB, RANBP17, RANBP9, RAPGEF1, RAPGEF2, RAPGEF5, RARS1, RASA1, RASA2, RASAL2, RASGRF2, RASSF3, RB1CC1, RBBP7, RBM12B, RBM23, RBM33, RBM39, RBM41, RBM5, RBM6, RBMS1, RC3H1, RCOR1, RDH11, REPS1, RERE, REV1, REV3L, RFWD3, RFXANK, RGS12, RHBDD1, RHOA, RHOBTB3, RHPN2, RICTOR, RILPL1, RIMOC1, RIOK1, RIPK1, RLF, RMC1, RMDN3, RMND5A, RNASEH2A, RNF11, RNF114, RNF13, RNF138, RNF168, RNF169, RNF19B, RNF2, RNF34, RNF38, RNF4, RNF40, RNGTT, RNPEP, RO60, ROCK1, ROCK2, RPA1, RPH3AL, RPL3, RPL37A, RPN1, RPN2, RPRD1A, RPRD1B, RPS15, RPS23, RPS5, RPS6KA6, RPS6KC1, RSBN1L, RSL1D1, RSRC1, RTF1, RTN4, RTTN, RYK, SACK1B, SAE1, SAFB, SAFB2, SAMD4A, SAMD8, SAMHD1, SAP130, SART3, SBNO1, SCAF8, SCAI, SCAMP1, SCAP, SCAPER, SCLT1, SCRG1, SCYL2, SDCCAG8, SDE2, SDF4, SDHA, SDHAF2, SDHAF3, SEC11A, SEC23A, SEC63, SECISBP2, SECISBP2L, SEL1L3, SELENOI, SEMA3A, SEMA4B, SEMA5A, SENP6, SEPHS1, SERGEF, SERHL2, SETD2, SF3B3, SFI1, SFMBT1, SGIP1, SGMS1, SGTA, SH3GL2, SH3GLB1, SH3RF3, SHANK2, SHROOM3, SIL1, SINHCAF, SIPA1L3, SKA3, SKP1, SLAIN2, SLC10A7, SLC12A2, SLC14A2, SLC15A4, SLC25A13, SLC25A24, SLC35A3, SLC35E1, SLC35F2, SLC37A3, SLC38A6, SLC38A7, SLC38A9, SLC39A10, SLC41A2, SLC45A4, SLC68A1, SLC6A6, SLC7A6, SLC9A8, SLCO1B3, SLF1, SLMAP, SMAD2, SMAD6, SMAP1, SMARCA5, SMARCC1, SMC1A, SMC3, SMCHD1, SMG7, SMG9, SMOC2, SMYD3, SND1, SNRNP48, SNTB2, SNX11, SNX13, SNX2, SNX24, SNX25, SNX5, SOAT1, SORCS2, SOS1, SOS2, SOX13, SPATA7, SPG11, SPICE1, SPIDR, SPPL2A, SPPL3, SPTAN1, SPTB, SPTLC1, SPTLC2, SQLE, SRBD1, SRC, SRCAP, SRFBP1, SRP54, SRP68, SRP72, SRSF4, SS18L1, STAG1, STAMBPL1, STAU1, STIL, STIM1, STK11, STK32C, STK38, STK38L, STK40, STRN, STRN3, STT3B, STX8, STYK1, SUCO, SULT1C3, SULT1C4, SUN1, SUPT3H, SWT1, SYAP1, SYMPK, SYNE2, SYNRG, TACC2, TADA2A, TAF15, TAF6L, TANC1, TAOK1, TARS2, TARS3, TASOR, TASP1, TAX1BP1, TBC1D1, TBC1D12, TBC1D14, TBC1D30, TBCD, TBCE, TBCEL, TBL1XR1, TBPL1, TCF12, TCHP, TCTN2, TDP1, TDP2, TDRD3, TEAD1, TENM3, TERF2, TESMIN, TET3, TFDP2, TGFA, TGFBR2, THADA, THAP4, TIAM1, TIMM44, TLE3, TM2D1, TMC5, TMC6, TMCC1, TMED2, TMEM120B, TMEM131L, TMEM135, TMEM138, TMEM140, TMEM165, TMEM181, TMEM192, TMEM216, TMEM245, TMEM41B, TMEM50A, TMEM87A, TMOD3, TMPO, TMTC3, TNFRSF10B, TNFRSF10D, TNFRSF11A, TNFRSF21, TNIK, TNKS, TNPO1, TNPO3, TNS3, TOLLIP, TOP2A, TOP3A, TOPBP1, TOR1AIP2, TP53BP2, TPCN1, TPX2, TRA2B, TRAF3, TRAIP, TRAM1, TRAPPC6B, TRAPPC9, TRIM24, TRIM25, TRIM33, TRIO, TRIP11, TRIP4, TRIT1, TRMT11, TRMT2B, TRMT5, TRMU, TRNT1, TRPM7, TRPS1, TRRAP, TSN, TSNARE1, TSPAN17, TTC13, TTC3, TTL, TTLL5, TTLL7, TUBGCP3, TUBGCP4, TULP4, TUT4, TUT7, TXNL1, TXNRD3, TYK2, TYW1, UBA2, UBA52, UBAC2, UBAP2, UBE2G1, UBE2G2, UBE2J2, UBE2K, UBE3A, UBE3C, UBE3D, UBLCP1, UBN2, UBP1, UBQLN1, UBR2, UBR3, UBR4, UBR5, UBXN2A, UBXN4, UBXN7, UCK2, UFSP2, UGP2, UHRF2, UMPS, UNC13B, UPF2, UQCC1, URI1, USO1, USP10, USP13, USP14, USP19, USP22, USP25, USP34, USP36, USP37, USP4, USP45, USP46, USP48, USP54, USPL1, UTP18, UTP20, UTRN, UTY, VAMP3, VAPA, VAPB, VCL, VCX3A, VKORC1, VMP1, VPS13C, VPS13D, VPS16, VPS33B, VPS35, VPS36, VPS37A, VPS39, VPS54, VRK1, VRK3, WARS1, WDPCP, WDR12, WDR26, WDR37, WDR41, WDR48, WDR59, WDR7, WDR75, WDR89, WDSUB1, WWC1, WWC3, XKR9, XPNPEP3, XPO1, XPO4, XPO5, XPO6, XPOT, XRN2, XXYLT1, YAP1, YPEL2, YTHDC2, YTHDF1, YWHAB, YWHAZ, ZBED4, ZBTB11, ZBTB25, ZBTB35, ZBTB38, ZBTB44, ZC3H6, ZC3H7A, ZC3H8, ZC3HC1, ZCCHC17, ZCCHC2, ZCCHC24, ZCCHC4, ZCWPW1, ZDHHC17, ZDHHC21, ZDHHC3, ZDHHC4, ZFAND4, ZFAND6, ZFC3H1, ZFP57, ZFX, ZFYVE16, ZKSCAN1, ZMYM1, ZMYM4, ZMYM5, ZNF148, ZNF227, ZNF236, ZNF248, ZNF254, ZNF292, ZNF394, ZNF398, ZNF516, ZNF562, ZNF587, ZNF594, ZNF608, ZNF609, ZNF638, ZNF652, ZNF680, ZNF701, ZNF711, ZNF766, ZNF786, ZNF81, ZNF823, ZNF841, ZNF91, ZNFX1, ZRANB1, ZSWIM4, ZSWIM5, ZUP1, ZWILCH, ZZEF1, ZZZ3
Column: srep37982-s2.xls-DKS8_exo_1_txt-gene
Caption: Supplementary Table S3

Paper: PMC5125100 (part 1 of 4)
